Paper: PMC4334748
Source: Rummagene, which extracts columns of genes from supplementary tables. Genes are given as human symbols even where the study used another organism, and not in the table's order.

Column: v1.xml-Table_4-Unnamed_0
Genes (5): GDF15 ICAM1 IGFBP2 IL6 MMP3
